Paper: PMC11900214
Source: Rummagene, which extracts columns of genes from supplementary tables. Genes are given as human symbols even where the study used another organism, and not in the table's order.

Column: ijms-26-01992.nxml-Table_1-Gene
Genes (11): NEK1 NEK10 NEK11 NEK2 NEK3 NEK4 NEK5 NEK6 NEK7 NEK8 NEK9
